Paper: PMC10570770
Source: Rummagene, which extracts columns of genes from supplementary tables. Genes are given as human symbols even where the study used another organism, and not in the table's order.

Column: CTM2-13-e1439-s006.docx-1-Supplementary_Table_2_Different_abundance_mRNA_miRNA_and_lncRNA
Caption: 1.05E‐10. The detailed clinical information of ICP patients is summarized in Supporting Information Table **S1**  Supporting Information  Click here for additional data file
Genes (104): CDC34, AP3B2, INTS15, SEPTIN10, ECE1, ABCB4, ERCC2, ABCB11, KIAA1671, SACK1H, LXN, MIA2, TMEM43, SCD, TMEM80, AIPL1, FGG, RGS12, HRNR, SHF, SLC6A18, SKOR2, DTX1, FKTN, ALDH8A1, UGT2B4, UHRF2, NIPAL3, FAM13A, POLR3A, DCTN3, C1S, SMARCAL1, NUDCD1, SLC2A4, ASL, HRG, GRIN2B, APOH, IQSEC2, IFIT1, ABCA2, PDHB, FKBP3, LRP6, SLC7A2, ITPR2, MAN1A2, ZNF44, CFH, SLC41A3, HHAT, INHBA, UGT2B7, EPB41L5, FASN, XBP1, MTHFD2L, RUMY1, FBXO45, GRM4, CHST14, SESTD1, CPB2, CP, DBN1, SLC41A2, PLEKHG4B, CEP70, AKAP19, SLC2A2, KLHL36, CARS1, FGA, IBTK, IGF1, CAMP, CYP2E1, F9, ASPH, FGB, GHR, MIA3, GARIN2, CACYBP, ALB, TESK2, SLC38A4, PNMA8C, RGL3, ZNF517, PROSER3, HOXC10, ALDOB, SOX5, TENT4A, UGT2B15, CSRNP1, LPAR5, DPP9, PTER, SERPINH1, CDKN1C, UGT2B10
